Source: Rummagene, which extracts columns of genes from supplementary tables. Genes are given as human symbols even where the study used another organism, and not in the table's order.

Genes (12): ASB6, BEGAIN, CALM1, CTPS1, DLK1, GABRG3, MORC2, NAV2, NTMT1, PTGES, SLFNL1, TOR1A
Column: 12920_2021_Article_882.nxml--Symbol
Caption: database [29]. In this study, we only focused on the direct relevant ones (Table **3**)  Directly associated mRNAs targeted by the lncRNAs involved in the overlapped differentially correlated edges by these two diseasesParkinson’s diseaseTOR1AGABRG3CALM1CTPS1PTGESBEGAINNTMT1ASB6SLFNL1Colon cancerMORC2NAV2DLK1

Paper: PMC7851899
